Source: Rummagene, which extracts columns of genes from supplementary tables. Genes are given as human symbols even where the study used another organism, and not in the table's order.

Genes (51): ABCA4, AIPL1, AOC2, C1QL2, CHM, CLUL1, CNGA3, CNGB3, CRB2, CRX, DHRS3, ELOVL4, ELOVL5, EYA3, FSCN2, GNAT1, GRK7, GUCA1B, GUCY2D, HPCA, ILDR2, IMPDH1, IMPG1, IMPG2, KIFC3, LRIT1, MPP4, NPVF, OPN1SW, OPN4, PDC, PDE6H, PRPF31, RAX, RBP3, RCVRN, RDH11, RDH12, RDH5, RDH8, RHO, RLBP1, ROM1, RP1, RPGR, RPL14, RS1, SAG, SLC24A2, TULP1, WDR17
Column: 1471-2164-8-42.nxml--Gene_Symbol
Caption: analysed. A summary of the results obtained with Cap-finder RACE is shown in Tables **1**  Results of the RACE experiment to determine the TSS of retina transcriptsC1orf32CNGA3DHRS3ELOVL5KIFC3RCV1RDH12SLC24A2IMPG1SAGAIPL1AOC2CLUL1CNGB3EYA3FSCN2GNAT1GRK7GUCA1BGUCY2DHPCAIMPDH1IMPG2LRRC21MPP4OPN4PDCPDE6HPRPF31RdCVFRDH5RDH8RDSRLBP1ROM1RPGRTULP1CRB2CRXRP1WDR17ABCA4C14ORF2C1QL2C7orf9CHMELOVL4OPN1SWRAXRBP3RDH11RHORPL14RS1

Paper: PMC1802077
